Source: Rummagene, which extracts columns of genes from supplementary tables. Genes are given as human symbols even where the study used another organism, and not in the table's order.

Genes (41): AADAC, ABCG5, APOB, APOF, ASGR2, C9, COLEC11, CPB2, CPN2, CRP, CYP2E1, DPYS, F12, F5, FGA, FGB, FGG, FGL1, GATA4, GC, HABP2, HPD, HPR, INHBE, ITIH3, ITIH4, LBP, ORM1, ORM2, PLGLB2, PRG4, SAA4, SERPINA11, SERPINA3, SERPINA6, SERPINA7, SERPINF2, SLC13A5, SLC17A2, TM4SF4, VTN
Column: 13046_2023_2754_MOESM2_ESM.xlsx-Table_S3-Unnamed_2
Caption: samples in our dataset we found that this classification in clusters resulted stable in **1**  Additional file 2

Genes (41): AADAC, ABCG5, APOA4, APOB, APOF, ASGR2, C9, COLEC11, CPB2, CPN2, CRP, CYP2E1, DPYS, F12, F5, FGA, FGB, FGG, FGL1, GATA4, GC, HABP2, HPD, HPR, INHBE, ITIH3, ITIH4, LBP, ORM1, ORM2, PRG4, SAA4, SERPINA11, SERPINA3, SERPINA6, SERPINA7, SERPINF2, SLC13A5, SLC17A2, TM4SF4, VTN
Column: 13046_2023_2754_MOESM2_ESM.xlsx-Table_S3-Unnamed_4
Caption: samples in our dataset we found that this classification in clusters resulted stable in **1**  Additional file 2

Genes (22): APOB, APOF, ASGR2, C9, CPB2, CPN2, CRP, CYP2E1, DPYS, FGA, FGB, FGG, FGL1, GC, HPR, ITIH3, ITIH4, LBP, ORM1, PRG4, SLC13A5, VTN
Column: 13046_2023_Article_2754.pdf-4-Gene; 13046_2023_Article_2754.pdf-4-Ensembl_ID

Paper: PMC10351152
